Paper: PMC9297557
Source: Rummagene, which extracts columns of genes from supplementary tables. Genes are given as human symbols even where the study used another organism, and not in the table's order.

Column: 12887_2022_Article_3496.nxml--Gene
Caption: had CC2D2A gene compound heterozygous mutation, 1 hadCSPP1 gene compound heterozygous mutation, 1 had C5ORF**4**  Genetic results of 17 inpatients with Joubert syndrom (listed in ascending order by patients No., starting with No.1)RPGRIP1LCSPP1CC2D2AC5ORF42CPLANE1ARL13BNPHP1
Genes (6): CSPP1, CPLANE1, NPHP1, ARL13B, CC2D2A, RPGRIP1L
